Gene lists read by software from the paper's tables and supplementary files (Rummagene). Names were converted to human gene symbols, whatever the organism studied; row order is not kept.

Genes (7): CSRP3 DSG2 DSP MYBPC3 MYH6 MYH7 PKP2
Column: ejhg2012283a.nxml--Unnamed_0
Caption: 0.56%, respectively, which are comparable to those found in ESP (0.96 and 0.44%, respectively; **Table 4**)  Cardiomyopathy-associated variants in ESP and in control populationGeneCSRP3DSG2DSPMYBPC3MYH6MYH7PKP2

Paper: PMC3746259
